Gene lists read by software from the paper's tables and supplementary files (Rummagene). Names were converted to human gene symbols, whatever the organism studied; row order is not kept.

Genes (5): C2 C3 C4A C5 C6
Column: bmjph-2-1-s001.pdf-1-Unnamed_5

Paper: PMC11812808
